Paper: PMC12904184
Source: Rummagene, which extracts columns of genes from supplementary tables. Genes are given as human symbols even where the study used another organism, and not in the table's order.

Column: HAE-32-185.nxml-TABLE_1-BC
Genes (12): COL11A1, COL11A2, COL1A1, COL1A2, COL2A1, COL3A1, COL5A1, COL5A2, F8, FBN1, TNXB, YES1

Column: HAE-32-185-s002.pdf-136-Gene
Genes (11): C1S, COL11A1, COL11A2, COL1A1, COL3A1, COL5A1, COL5A2, F5, FBN1, FBN2, TNXB

Column: HAE-32-185-s002.pdf-137-Unnamed_6
Genes (14): AEBP1, ALDH18A1, COL12A1, COL6A1, COL6A2, COL6A3, ELN, F8, LZTR1, PIEZO2, PLOD1, RASGRP2, RIN2, SOS1

Column: HAE-32-185-s002.pdf-169-Gene
Genes (18): COL11A2, COL12A1, COL1A2, COL3A1, COL5A1, COL5A2, COL6A1, COL6A2, COL6A3, F10, FBN2, LZTR1, PIEZO2, PLOD1, RASGRP2, SOS1, TNXB, VWF
